Source: Rummagene, which extracts columns of genes from supplementary tables. Genes are given as human symbols even where the study used another organism, and not in the table's order.

Genes (23): CCDC88A, OVOL2, RPS15, MCAM, TFPI2, TWIST1, CRYAB, CCND1, IGF1R, SOCS2, CDKN1A, MXD1, JAG1, PTEN, IGFBP3, CDK6, MYC, LIFR, PXN, CCNG2, TNFSF10, GDF15, PRR15
Column: pone.0174976.s002.doc-0-Gene
Caption: amplify an intron-spanning product; forward and reverse primers for each gene are shown in **S2 Table**  Primers used for qPCR analysis.(DOC)  Click here for additional data file

Paper: PMC5381842
